Paper: PMC10793821
Gene lists read by software from the paper's tables and supplementary files (Rummagene). Names were converted to human gene symbols, whatever the organism studied; row order is not kept.

Column: IJMR-158-432.nxml-Supplementary_Table-Gene_of_interest
Genes (5): SEMA3A, SEMA3C, SEMA4D, SEMA6D, VEGFA
